Source: Rummagene, which extracts columns of genes from supplementary tables. Genes are given as human symbols even where the study used another organism, and not in the table's order.

Genes (5): HDAC3 IL10 IL12A IL12B IL6
Column: WO-20-29319.nxml--Target_gene
Caption: after stratification of patients in early and advanced stages are presented as dCt in **Table 1**  Gene expression levels in pre-operative PBMC of patients with early and advanced CRC and healthy controlsEarly CRCIL-12AIL-12BIL-23IL-10TGF-βIL6iNOSHDAC3

Paper: PMC5320458
